Paper: PMC3747170
Gene lists read by software from the paper's tables and supplementary files (Rummagene). Names were converted to human gene symbols, whatever the organism studied; row order is not kept.

Column: pone.0072459.pdf-1-THP-1
Genes (26): CXCL1, CXCL12, CSF3, CXCL10, CCL4, CCL2, SERPINE1, IL17A, IL10, CCL3, CCL1, CCL5, IL27, C5, CD40LG, ICAM1, TNF, CXCL11, CSF2, IL6, IL2, MIF, IL5, IL4, IL1RN, IL13
